Paper: PMC11815868
Source: Rummagene, which extracts columns of genes from supplementary tables. Genes are given as human symbols even where the study used another organism, and not in the table's order.

Column: cancers-17-00464.nxml-Table_3-Symbol
Genes (18): SCG2 CAMK2N1 CDCA7 DPYSL2 WWTR1 MXRA5 TPH1 CA9 COL12A1 GPRC5B FN1 RBPMS NUAK2 IGFBP7 THBS1 IGFBP5 ANO7 EDN1
